Paper: PMC12528934
Source: Rummagene, which extracts columns of genes from supplementary tables. Genes are given as human symbols even where the study used another organism, and not in the table's order.

Column: mmc1.docx-0-Category
Genes (7): VDAC2 VDAC1 TOMM20 TOMM34 ABCC8 TOMM40 TOMM7

Column: mmc1.docx-1-Proteins
Genes (5): TOMM40 VDAC1 VDAC2 TOMM34 TOMM20
